Paper: PMC6191839
Source: Rummagene, which extracts columns of genes from supplementary tables. Genes are given as human symbols even where the study used another organism, and not in the table's order.

Column: v1.xml-TABLE_1-Renin-angiotensin_system
Genes (6): ACE ACE2 AGT AGTR1 MAS1 MME

Column: v1.xml-TABLE_1-Rho_ROCK
Genes (5): CDC42 RAC1 RHOA ROCK1 ROCK2

Column: v1.xml-TABLE_1-Extracellular_matrix_deposition_and_remodeling
Genes (6): ACTA2 CCN2 COL1A1 ITGAV ITGB1 MMP9
